Paper: PMC4236884
Gene lists read by software from the paper's tables and supplementary files (Rummagene). Names were converted to human gene symbols, whatever the organism studied; row order is not kept.

Column: s40425-014-0028-y-S3.xlsx-Sheet1-Gene
Caption: T cells were overlaid with the transcriptomic data generated in this study (Additional file **3**)  Additional file 3: Table S2.Complete gene cluster, transcriptomic data, and probe information  Click here for file
Genes (255): CCR5, CCR3, NGFR, IL31, BCL10, BCL2L1, ITGB2, CCL2, IL38, BID, IL4, TRADD, IL9, PDCD1LG2, FAIM2, CASP8, IFITM1, NAIF1, CD160, TNFRSF4, IFNGR2, CFLAR, LTBR, RUNX2, CSF3, IL1R1, CXCR2, IL7, ICAM1, CCL25, GZMB, CASP14, CD3G, IL4R, IL21, CXCL17, HAVCR2, IL18R1, BMF, IL15RA, XCL1, IL25, IL36G, IL2RA, BCL2L14, CD8B, CD8A, TBX21, CASP6, IFNA1, IFNA2, CCL20, FASLG, PSAP, CSF1, TGFB2, TNFRSF1A, KLRC1, BNIP1, IL6ST, CCL11, TGFA, IL7R, CASP12, STAT6, PSAPL1, API5, CD28, CXCL2, CCL8, IL17D, IL10RA, CD70, IL34, BCL2L11, ICOSLG, CXCR6, CXCL10, IL33, ITGAL, DAPL1, SPP1, CCL5, CD276, FAS, CCL17, IFNA4, FAIM, TNFSF13B, KLRK1, IL11, IFNA5, CCR6, CXCR5, CCR1, VEGFA, TNFRSF13C, EOMES, TNFSF14, IL12RB2, FADD, DAPK2, VEGFC, LTB4R2, TGFB1, IFNB1, CASP4, BCL2, IL31RA, CXCL16, IL10RB, IL3RA, IL36B, IL12RB1, IL10, ICOS, GZMA, KLRD1, DAPK3, BCL2L13, TNFRSF21, TNFRSF10B, DAP, SELE, ESM1, IKZF2, BCL2L2, CCR7, IL12A, CCL19, FOXP3, IFNG, TNFRSF12A, CSF2, ITGAE, IL5RA, TGFBR2, DAP3, SELL, CARD11, TNFRSF9, CCL28, BTLA, STAT1, IL22, DAPK1, IL13, OSM, NCAM1, TNFRSF17, BNIP2, CIAPIN1, CD80, IL15, FCMR, TNFSF12, CCL4, CD27, TNFRSF1B, CD40LG, IL17A, CXCL11, TIMD4, CCR8, IL2, CD274, AIFM1, IL16, IL20, TNFSF11, IL1B, CCR2, CASP9, KLRG1, CD3E, IL12B, IL1A, CASP7, CCL1, TNFRSF25, TNFSF9, TNFRSF11A, PRF1, ICAM2, BAX, CXCL1, PRDM1, GATA3, IL18, CD86, PDCD1, CCL7, LTA, PDCD6, IL24, IL2RB, BAK1, TGFB3, CXCL12, GZMM, LGALS9, IL6, TGFBR3, BBC3, BIK, CCL3, CD4, TGFBR1, CASP8AP2, TNFRSF18, BNIP3L, IL3, GZMK, TNFRSF19, TNFSF4, BNIP3, CX3CL1, CD40, TNFSF8, CXCR3, CXCL3, CXCL14, CXCL13, PDCD5, PDCD7, IL36A, CXCL9, VEGFB, IL17B, CASP2, MAF, APAF1, STAT4, CASP1, IL23A, IL36RN, LTB4R, CASP3, CD2, IL5, LIF, CCR4, CTLA4, TNFRSF11B, TNFSF10, TNFRSF14, BAD, CXCL5, CCL22, VTCN1, CD3D, CCR9, TNFRSF13B, CCL24, PF4
